Paper: PMC5341122
Source: Rummagene, which extracts columns of genes from supplementary tables. Genes are given as human symbols even where the study used another organism, and not in the table's order.

Column: srep43708.nxml--Gene_Symbol
Caption: highly correlated (arbitrary correlation cutoff value 0.75) with WDR62 (top hit; correlation value 1) (**Table 1**)  Co-expression analyses of WDR62 in developing and adult human brainWDR62TROAPMCM10ESPL1RAD51KIF24IQGAP3CCDC107E2F8TIMELESSCDC45LSHCBP1KIF2CE2F7EXO1POLQGTSE1FANCD2CDCA2C15orf42MELKSKA1CKAP2LCDCA8FAM72DHJURPORC1LKIF14BIRC5CLSPNTACC3C13orf34FOXM1BRCA2NCAPHZWINTCEP55MCM2NDC80DIAPH3FAM83DAURKBKIF23MYBL2EME1BRCA1RAD51AP1HIST1H2AHSPAG5NEK2SPC24CENPMBLMNUF2DLGAP5KIF20AKIF4ARECQL4JUBSGOL1CDC6HMMRERCC6LCENPECDC25AC12orf48KIF18AFAM111BC17orf53RRM2OIP5ZNF788FANCIMND1WDR51ATGIF2TTKTCF19GSG2CDC25CE2F2KIAA0101SPC25PBK
Genes (83): AJUBA AURKB BIRC5 BLM BORA BRCA1 BRCA2 CCDC107 CDC25A CDC25C CDC45 CDC6 CDCA2 CDCA8 CENPE CENPM CEP55 CKAP2L CLSPN DIAPH3 DLGAP5 E2F2 E2F7 E2F8 EME1 ERCC6L ESPL1 EXO1 FAM111B FANCD2 FANCI FOXM1 GTSE1 H2AC12 HASPIN HJURP HMMR HROB IQGAP3 KIF14 KIF18A KIF20A KIF23 KIF24 KIF2C KIF4A MCM10 MCM2 MELK MND1 MYBL2 NCAPH NDC80 NEK2 NUF2 OIP5 ORC1 PARPBP PBK PCLAF POC1A POLQ RAD51 RAD51AP1 RECQL4 RRM2 RUMY4 SACK1D SGO1 SHCBP1 SKA1 SPAG5 SPC24 SPC25 TACC3 TCF19 TGIF2 TICRR TIMELESS TROAP TTK WDR62 ZWINT
